Gene lists read by software from the paper's tables and supplementary files (Rummagene). Names were converted to human gene symbols, whatever the organism studied; row order is not kept.

Genes (25): CCL13 CCL17 CCL2 CCL7 CCL8 CXCL10 IL10 IL12B IL13 IL15 IL17A IL17C IL17F IL18 IL1B IL2 IL22 IL27 IL3 IL31 IL4 IL5 IL6 IL7 IL9
Column: 43856_2025_1122_MOESM7_ESM.xlsx-Sheet1-Cytokine

Paper: PMC12488998
